Paper: PMC10732628
Gene lists read by software from the paper's tables and supplementary files (Rummagene). Names were converted to human gene symbols, whatever the organism studied; row order is not kept.

Column: KRNB_A_2294222_SM0805.xls-Supplementary_Table_9-Supplementary_Table_9_-_Table_listing_QKI_3_UTR_peaks_from_the_HITS-CLIP-mesHMLE-rep-2_experiment; KRNB_A_2294222_SM0791.xls-Supplementary_Table_9-Supplementary_Table_9_-_Table_listing_QKI_3_UTR_peaks_from_the_HITS-CLIP-mesHMLE-rep-2_experiment; KRNB_A_2294222_SM0796.xlsx-Supplementary_Table_9-Supplementary_Table_9_-_Table_listing_QKI_3_UTR_peaks_from_the_HITS-CLIP-mesHMLE-rep-2_experiment
Caption: Supplementary_Table_9.xls  Click here for additional data file
Genes (421): A2ML1, AADACL3, ABCC5, ABI1, ACADSB, ADAMTS15, ADGRA2, AGFG1, AK2, AKAP6, ALDH1B1, ALKBH5, ALPK1, AMDHD2, ANK2, ANKRD17, ANKRD49, APOL6, ARL5A, ARPP19, ARRDC5, ASB1, ASIC1, ASPH, ATAT1, ATF6, ATM, ATP11B, ATP2A2, ATP2B3, ATP6V0A2, ATP6V1H, ATXN7L3B, BCL2, BEND7, BICD2, BNIP3L, BRAF, BRCA1, BTN3A1, C18orf54, C1GALT1, CAMKMT, CAND1, CAPRIN2, CBL, CCDC152, CCDC50, CCDC66, CCDC88A, CDC42, CDC42SE1, CDH23, CDH6, CDK2, CELF1, CENPO, CENPQ, CGGBP1, CHD3, CHM, CHRAC1, CHRNA4, CHTOP, CKAP2, CLOCK, CMTR2, CNEP1R1, CNTLN, COG6, COL12A1, COMT, CORO1C, CPEB2, CPEB3, CPM, CPSF6, CRTAP, CSNK1A1, CTIF, CTLA4, CTNND1, CTSK, CUL4A, CUX1, CYP46A1, CYTH2, DACH1, DCP2, DCT, DELE1, DFFB, DGKD, DGKH, DGKQ, DNAJC24, DOCK8, DTNBP1, DTWD2, DTX3L, DYRK2, DZIP1, EFHC1, EGFR, EHBP1, EHD3, EIF2AK1, EMB, EPM2AIP1, EPN2, ERCC1, EREG, ERO1A, ERP44, EVL, EXD1, EXOC1, FAM114A2, FAM120A, FAM13B, FAM234B, FAM91A1, FBLIM1, FBXO9, FETUB, FHDC1, FHL1, FNBP1L, FNTA, G2E3, G3BP1, GATAD1, GCC2, GCNT1, GDF7, GLUD1, GNA12, GPR180, GPR83, GPSM2, GTF2H2C, HEBP2, HHIP, HIF3A, HMGA2, HNRNPA2B1, HNRNPK, HPS5, HYCC1, IL11RA, IL16, IL18BP, IL1RAP, IQSEC3, IRAK2, ITPRID2, JADE1, JAKMIP3, JAM3, KCNJ10, KIAA1217, KIF18B, KIF5A, KIF5C, KLC1, KLHDC7A, KLHL6, KPNA1, KRT76, KSR1, L3MBTL1, LAPTM4B, LCOR, LEMD3, LIPG, LPP, LRCH3, LRRC2, LRRC27, LSM12, MAP1B, MAP3K13, MAP4, MBP, MDM4, METAP1, METTL17, MFAP3, MFN2, MICAL2, MIDEAS, MIGA2, MIPOL1, MLLT6, MMACHC, MOSMO, MPRIP, MRPL35, MRPL44, MTF1, MTHFD2, MTR, MYCN, MYL6, MYLK, MYO1B, NAA15, NAA30, NABP1, NACC2, NDUFA5, NEXMIF, NF1, NF2, NFAT5, NHLRC2, NLRC3, NMT1, NPAP1, NRG1, NSD2, NUCKS1, NUFIP2, OGT, OLA1, OPA1, OSMR, OTUD6B, OXNAD1, PAICS, PANK2, PAPOLA, PAQR5, PAQR6, PARP16, PCBP2, PCGF5, PDE1C, PDPR, PEA15, PGM2, PGPEP1, PHACTR4, PIKFYVE, PIP5KL1, PKP4, PLA2G12A, PLB1, PLEC, PLEKHA2, PLEKHG7, PNN, POLR1G, POU2F1, POU4F1, PPP1R11, PPP1R14C, PPP2R2A, PRC1, PRKCA, PRKD3, PRRT2, PRXL2B, PSG1, PTBP2, PTPN12, PTPRM, PXK, QKI, RAB14, RAB18, RAB27A, RAP1GDS1, RASL11B, RASSF8, RBM12B, RBM28, RBM33, RBM4B, RBM8A, RBMS3, RC3H2, RDX, REEP2, RELCH, RGR, RIC8B, RIF1, RIMKLB, RNF114, RNF141, RNF38, RNF41, RNFT2, RPL31, RPS3A, RPS7, RTL6, RUNX2, SAMD4B, SAMD7, SAR1A, SCD, SCRN1, SEMA4A, SENP6, SESTD1, SETD1B, SETD7, SFXN1, SH2B3, SIRAL2, SKA1, SLC11A1, SLC14A2, SLC15A2, SLC17A6, SLC24A2, SLC25A3, SLC25A53, SLC39A13, SLC5A10, SLC66A3, SLC6A6, SLC9A4, SLMAP, SMARCAD1, SMC1A, SNAP23, SNN, SNRPE, SNX3, SOAT1, SOCS4, SOCS5, SPARC, SPTAN1, SPTBN1, SRGAP2, SRRM4, SRSF5, STARD13, STK38L, STRIP2, STX17, SUGT1, SVIP, TARDBP, TASOR, TBCCD1, TBL1XR1, TBX18, TCEANC2, TCF21, TEAD4, TENM4, TENT4B, TET2, TFAP2B, THRA, TLCD5, TM4SF18, TMED8, TMEM161B, TMOD2, TNFAIP1, TNKS2, TNPO1, TNPO2, TP63, TPM1, TRAPPC2L, TRIM46, TRIOBP, TSPEAR, TTF2, UBE2J1, UBE2V2, UBE4B, URM1, USP53, UTP4, VCPIP1, VIM, VPS37A, VPS45, WDFY3, WDR35, WDR82, XPNPEP3, XRCC5, YAF2, YIPF6, YTHDF3, YWHAZ, ZBED3, ZBTB1, ZBTB39, ZC3H12D, ZC3H13, ZDHHC21, ZEB1, ZFHX4, ZFP36L1, ZFYVE1, ZG16, ZKSCAN8, ZNF207, ZNF213, ZNF300, ZNF492, ZNF524, ZNF525, ZNF554, ZNF621, ZNF652, ZNF678, ZNF793, ZNF81, ZRANB1, ZSCAN12

Column: KRNB_A_2294222_SM0788.xls-Supplementary_Table_6-Unnamed_16; KRNB_A_2294222_SM0791.xls-Supplementary_Table_6-Unnamed_16; KRNB_A_2294222_SM0796.xlsx-Supplementary_Table_6-Unnamed_16
Caption: Supplementary_Table_6.xls  Click here for additional data file
Genes (655): AAMDC, ABCB9, ABHD1, ABHD12, ABHD14B, ABHD8, ABITRAM, ABRAXAS1, ACAT2, ACO2, ACOT13, ACRV1, ACSBG1, ACSM3, ADCK5, ADCY3, AGBL5, AIFM2, AKTIP, AMN, AMZ1, ANKAR, ANKRD37, ANKUB1, AP1G2, AP2A1, AP4M1, ARFRP1, ARG2, ARHGEF40, ARL10, ARMC7, ARMH4, ASB14, ASB6, ASPHD1, ASTE1, ASTN2, ATP1B1, ATP2A1, ATP6V1C2, ATP6V1D, ATXN2, AUNIP, AZI2, B3GALT4, B3GAT2, B3GNT9, BACE1, BAG2, BAIAP3, BAZ2A, BBIP1, BBOF1, BBS2, BCCIP, BICDL2, BIN3, BLTP3A, BMERB1, BRD3OS, BRF1, BRICD5, BUD31, C11orf16, C11orf65, C12orf60, C12orf76, C15orf40, C19orf44, C1orf105, C1orf56, C22orf15, C2orf69, C3orf49, C6orf136, CABP7, CAND2, CAPN12, CARD8, CARM1, CARMIL2, CATSPERH, CBARP, CBR4, CC2D1B, CCAR2, CCDC175, CCDC73, CCDC78, CCNA2, CCNE2, CCNK, CCT6B, CD37, CDC14B, CDC20B, CDC23, CDC26, CDC42SE1, CDH23, CDHR2, CEBPZ, CEBPZOS, CENATAC, CENPT, CEP290, CEP295, CERT1, CFAP73, CFAP92, CHADL, CHAF1A, CIDEB, CIITA, CIMIP2A, CISD3, CLBA1, CLCN2, CLDN7, CLTA, CLVS1, CMTM7, CNGB3, CNIH2, CNNM2, CNOT3, CNP, CNTD1, COA1, COCH, COG1, COG5, COG8, COL9A3, COPB2, COPG2, COX11, CP, CPM, CPSF4L, CPT2, CRBN, CREB3, CRLF1, CRYBG1, CRYBG3, CSDC2, CSTPP1, CTBP2, CTR9, CTU2, CUTA, CUTC, CXCL16, CXCR5, CYB5D2, CYFIP1, CYSTM1, CZIB, DALRD3, DAZAP2, DCTN2, DDHD2, DDIT3, DDTL, DDX17, DEGS2, DEPDC4, DERL3, DGAT1, DHFR2, DHPS, DHX16, DHX32, DHX8, DIPK1A, DLEC1, DNAH11, DNALI1, DNASE1, DND1, DNM2, DOC2A, DOK4, DONSON, DPCD, DRC2, DRC9, DRG1, DSE, DUS2, DYNLT4, E2F5, EEF2KMT, EFCAB10, EFEMP2, EFHC1, EIF2AK1, EIF4A2, ELF2, EMC9, EME2, EMG1, EML5, ENDOG, ENOSF1, ENTPD5, EPHA1, ERAP1, ERCC1, ERN2, ESCO2, ESRRA, ETFDH, ETFRF1, EXOC3, EXOSC8, EXOSC9, FADS2, FAM149B1, FAM177A1, FAM228B, FANCI, FANCL, FAR2, FARP1, FBXL2, FBXO11, FERMT3, FEZ2, FGF14, FICD, FKBP15, FKRP, FLII, FLVCR2, FOXK2, FOXP3, FZD4, FZR1, GADD45GIP1, GALK1, GAREM1, GATC, GCC1, GCNT3, GCNT7, GGACT, GGCX, GLIPR1, GLT8D1, GMPPB, GNG13, GNGT1, GNL3, GNPDA2, GORASP1, GPATCH11, GPR37L1, GPR39, GPR62, GPR75-ASB3, GPS2, GRIN3B, GTF3A, GTPBP8, HAGHL, HAS3, HCRTR1, HEXB, HEXD, HIC1, HNRNPU, HOOK2, HPCA, HSPD1, HYLS1, IAH1, IFT140, IGFBP7, IL18BP, ILF2, ILK, INKA2, INTS11, INTS8, IRAK1BP1, ISYNA1, ITFG2, ITGB1BP1, ITPKC, JMJD8, KANSL1L, KCNC1, KCP, KCTD13, KCTD2, KDELR3, KHNYN, KIF20A, KIF24, KIF2A, KIF7, KLC1, KRI1, KRR1, KRT86, LAMA5, LCORL, LCTL, LENG1, LENG9, LGALS8, LHFPL5, LIG3, LIPA, LLGL1, LNX1, LOXL3, LRRC46, LRRC59, LRRC7, LSMEM2, LTO1, MAK, MAK16, MALSU1, MAP3K12, MARK4, MATCAP1, MCF2L2, MCM9, MEA1, MEST, METTL5, MFAP4, MIEN1, MIF4GD, MKRN2, MLX, MMACHC, MMEL1, MMP24, MNMIP1, MPDU1, MPG, MRNIP, MRPL47, MRPL49, MRPS7, MT-ND5, MT-ND6, MTREX, MTRR, MUS81, MXD3, MYH11, MYH7B, NAALADL1, NAB2, NCAPD3, NCOA6, NDEL1, NDUFA3, NDUFAF7, NEIL1, NEMF, NIT1, NKAPD1, NKX6-2, NME3, NME7, NOL7, NPRL3, NR2C2AP, NRDE2, NUDT17, NUDT6, NUP88, OGG1, ORMDL2, OSBPL9, OTUD4, OVOL2, OXNAD1, P2RY11, P4HA2, P4HA3, PABPC1L, PARP10, PC, PCCB, PCNX4, PCP2, PCSK7, PDAP1, PDCD4, PDXDC1, PDZD7, PFDN6, PGCKA1, PHAF1, PHC1, PHF10, PHKG1, PHOX2A, PHYKPL, PIEZO1, PIGF, PIGL, PIK3CD, PIN4, PIP4P1, PKIG, PKMYT1, PKN3, PLCG1, PLIN4, PLLP, PLPP1, PLTP, PLXNA3, PMEL, PMFBP1, PMM2, PMPCB, PNKD, PNKP, POLG, POLR1C, POLR1G, POLR2B, POLR2J, POLR2L, POLR3H, POMT1, PP2D1, PPHLN1, PPOX, PPP2R5D, PPT1, PRG4, PRKG1, PRPF39, PRSS53, PSMC3IP, PTCD1, PTGDR2, PTRH2, PUS3, PUSL1, PWWP2A, PYGB, PYROXD1, QTGAL, RAD9A, RAF1, RALY, RAPH1, RAVER2, RBBP7, RBMS2, REC8, RELL2, RER1, REST, RFC4, RFC5, RFXANK, RHOBTB2, RHOBTB3, RIOX2, RMND5B, RNASEH2C, RNF111, RNF123, RNF39, RPAIN, RPL10, RPL23A, RPL27A, RPL28, RPL36, RPL36A-HNRNPH2, RSPH10B, RSPH10B2, RSPH9, RUFY2, RUVBL1, SAMD11, SAMD14, SARNP, SCLT1, SEC22C, SEC61A2, SERP1, SETD6, SFI1, SFRP4, SH3D19, SH3GLB2, SHARPIN, SHBG, SHC4, SHMT1, SIRAL1, SKIC8, SLA2, SLC12A6, SLC15A3, SLC25A12, SLC25A35, SLC26A5, SLC29A4, SLC3A1, SLC48A1, SLC52A2, SLC5A10, SLC5A2, SLC6A9, SLC9B1, SLIRP, SMARCD3, SMCR8, SNAPC3, SNN, SNRK, SNX17, SNX21, SNX22, SNX24, SNX32, SOD2, SPAG17, SPAG8, SPATA21, SPATA2L, SPC24, SPCS1, SPMIP2, SPNS2, SPOUT1, SPRYD3, SPSB3, SPTAN1, SRA1, SRFBP1, SRP19, SRR, SRRD, SRRM2, SRRM5, SRSF9, ST3GAL6, ST8SIA1, STAB1, STAT6, STK16, STKLD1, STUB1, SULF2, SUPT20H, SUPT7L, SYN1, SYNC, SYVN1, SZT2, TAF10, TAF5, TAS1R3, TCHP, TCP1, TCP11L1, TESK2, TEX9, TFIP11, TGFB1, THAP3, THRA, TIAM2, TIMM22, TIMM8B, TKFC, TMEM120A, TMEM140, TMEM165, TMEM184A, TMEM223, TMEM243, TMEM25, TMEM266, TMEM269, TMEM53, TMEM79, TMEM97, TMOD1, TNFRSF10B, TOX4, TPI1, TRABD2A, TRAF3IP3, TRAPPC4, TREH, TRIM14, TRMT112, TRRAP, TSPAN16, TSPAN31, TTC19, TTI2, TTLL3, TTLL9, TUBB6, TUBGCP4, TUT4, TVP23A, TXNDC17, TXNL4A, TZMP1, UBE2A, UBXN11, UNKL, UQCC2, UQCC5, USHBP1, UTP23, VCF1, VEPH1, VRK2, WBP2NL, WDPCP, WDR38, WDR48, WDR55, WDR6, WDR83, WDR86, XRCC3, XRRA1, YARS2, YIPF2, YPEL1, ZACN, ZBTB25, ZDHHC12, ZNF276, ZNF385C, ZNF565, ZNF589, ZNF687, ZNF771, ZNFX1, ZNHIT3, ZRANB3

Column: KRNB_A_2294222_SM0788.xls-Supplementary_Table_6-Unnamed_19; KRNB_A_2294222_SM0791.xls-Supplementary_Table_6-Unnamed_19; KRNB_A_2294222_SM0796.xlsx-Supplementary_Table_6-Unnamed_19
Caption: Supplementary_Table_6.xls  Click here for additional data file
Genes (653): AAMDC, ABCB9, ABHD1, ABHD12, ABHD14B, ABHD8, ABITRAM, ABRAXAS1, ACAT2, ACO2, ACOT13, ACRV1, ACSBG1, ACSM3, ADCK5, ADCY3, AGBL5, AIFM2, AKTIP, AMN, AMZ1, ANKAR, ANKRD37, ANKUB1, AP1G2, AP2A1, AP4M1, ARFRP1, ARG2, ARHGEF40, ARL10, ARMC7, ARMH4, ASB14, ASB6, ASPHD1, ASTE1, ASTN2, ATP1B1, ATP2A1, ATP6V1C2, ATP6V1D, ATXN2, AUNIP, AZI2, B3GALT4, B3GAT2, B3GNT9, BACE1, BAG2, BAIAP3, BAZ2A, BBIP1, BBOF1, BBS2, BCCIP, BICDL2, BIN3, BLTP3A, BMERB1, BRD3OS, BRF1, BRICD5, BUD31, C11orf16, C11orf65, C12orf60, C12orf76, C15orf40, C19orf44, C1orf105, C1orf56, C22orf15, C2orf69, C3orf49, C6orf136, CABP7, CAND2, CAPN12, CARD8, CARM1, CARMIL2, CATSPERH, CBARP, CBR4, CC2D1B, CCAR2, CCDC175, CCDC73, CCDC78, CCNA2, CCNE2, CCNK, CCT6B, CD37, CDC14B, CDC20B, CDC23, CDC26, CDC42SE1, CDH23, CDHR2, CEBPZ, CEBPZOS, CENATAC, CENPT, CEP290, CEP295, CERT1, CFAP73, CFAP92, CHADL, CHAF1A, CIDEB, CIITA, CIMIP2A, CISD3, CLBA1, CLCN2, CLDN7, CLTA, CLVS1, CMTM7, CNGB3, CNIH2, CNNM2, CNOT3, CNP, CNTD1, COA1, COCH, COG1, COG5, COG8, COL9A3, COPB2, COPG2, COX11, CP, CPM, CPSF4L, CPT2, CRBN, CREB3, CRLF1, CRYBG1, CRYBG3, CSDC2, CSTPP1, CTBP2, CTR9, CTU2, CUTA, CUTC, CXCL16, CXCR5, CYB5D2, CYFIP1, CYSTM1, CZIB, DALRD3, DAZAP2, DCTN2, DDHD2, DDIT3, DDTL, DDX17, DEGS2, DEPDC4, DERL3, DGAT1, DHFR2, DHPS, DHX16, DHX32, DHX8, DIPK1A, DLEC1, DNAH11, DNALI1, DNASE1, DND1, DNM2, DOC2A, DOK4, DONSON, DPCD, DRC2, DRC9, DRG1, DSE, DUS2, DYNLT4, E2F5, EEF2KMT, EFCAB10, EFEMP2, EFHC1, EIF2AK1, EIF4A2, ELF2, EMC9, EME2, EML5, ENDOG, ENOSF1, ENTPD5, EPHA1, ERAP1, ERCC1, ERN2, ESCO2, ESRRA, ETFDH, ETFRF1, EXOC3, EXOSC8, EXOSC9, FADS2, FAM149B1, FAM177A1, FAM228B, FANCI, FANCL, FAR2, FARP1, FBXL2, FBXO11, FERMT3, FEZ2, FGF14, FICD, FKBP15, FKRP, FLII, FLVCR2, FOXK2, FOXP3, FZD4, FZR1, GADD45GIP1, GALK1, GAREM1, GATC, GCC1, GCNT3, GCNT7, GGACT, GGCX, GLIPR1, GLT8D1, GMPPB, GNG13, GNGT1, GNL3, GNPDA2, GORASP1, GPATCH11, GPR37L1, GPR39, GPR62, GPS2, GRIN3B, GTF3A, GTPBP8, HAGHL, HAS3, HCRTR1, HEXB, HEXD, HIC1, HNRNPU, HOOK2, HPCA, HSPD1, HYLS1, IAH1, IFT140, IGFBP7, IL18BP, ILF2, ILK, INKA2, INTS11, INTS8, IRAK1BP1, ISYNA1, ITFG2, ITGB1BP1, ITPKC, JMJD8, KANSL1L, KCNC1, KCP, KCTD13, KCTD2, KDELR3, KHNYN, KIF20A, KIF24, KIF2A, KIF7, KLC1, KRI1, KRR1, KRT86, LAMA5, LCORL, LCTL, LENG1, LENG9, LGALS8, LHFPL5, LIG3, LIPA, LLGL1, LNX1, LOC107986837, LOXL3, LRRC46, LRRC59, LRRC7, LSMEM2, LTO1, MAK, MAK16, MALSU1, MAP3K12, MARK4, MARS1, MATCAP1, MCF2L2, MCM9, MEA1, MEST, METTL5, MFAP4, MIEN1, MIF4GD, MKRN2, MLX, MMACHC, MMEL1, MMP24, MNMIP1, MPDU1, MPG, MRNIP, MRPL47, MRPL49, MRPS7, MTREX, MTRR, MUS81, MXD3, MYH11, MYH7B, NAALADL1, NAB2, NCAPD3, NCOA6, NDEL1, NDUFA3, NDUFAF7, NEIL1, NEMF, NIT1, NKAPD1, NKX6-2, NME3, NME7, NOL7, NPRL3, NR2C2AP, NRDE2, NUDT17, NUDT6, NUP88, OGG1, ORMDL2, OSBPL9, OTUD4, OVOL2, OXNAD1, P2RY11, P4HA2, P4HA3, PABPC1L, PARP10, PC, PCCB, PCNX4, PCP2, PCSK7, PDAP1, PDCD4, PDXDC1, PDZD7, PFDN6, PGCKA1, PHAF1, PHC1, PHF10, PHKG1, PHOX2A, PHYKPL, PIEZO1, PIGF, PIGL, PIK3CD, PIN4, PIP4P1, PKIG, PKMYT1, PKN3, PLCG1, PLIN4, PLLP, PLPP1, PLTP, PLXNA3, PMEL, PMFBP1, PMM2, PMPCB, PNKD, PNKP, POLG, POLR1C, POLR1G, POLR2B, POLR2J, POLR2L, POLR3H, POMT1, PP2D1, PPHLN1, PPOX, PPP2R5D, PPT1, PRG4, PRKG1, PRPF39, PRSS53, PSMC3IP, PTCD1, PTGDR2, PTRH2, PUS3, PUSL1, PWWP2A, PYGB, PYROXD1, QTGAL, RAD9A, RAF1, RALY, RAPH1, RAVER2, RBBP7, RBMS2, REC8, RELL2, RER1, REST, RFC4, RFC5, RFXANK, RHOBTB2, RHOBTB3, RIOX2, RMND5B, RNASEH2C, RNF111, RNF123, RNF39, RPAIN, RPL10, RPL23A, RPL27A, RPL28, RPL36, RPL36A-HNRNPH2, RSPH10B, RSPH10B2, RSPH9, RUFY2, RUVBL1, SAMD11, SAMD14, SARNP, SCLT1, SEC22C, SEC61A2, SERP1, SETD6, SFI1, SFRP4, SH3D19, SH3GLB2, SHARPIN, SHBG, SHC4, SHMT1, SIRAL1, SKIC8, SLA2, SLC12A6, SLC15A3, SLC25A12, SLC25A35, SLC26A5, SLC29A4, SLC3A1, SLC48A1, SLC52A2, SLC5A10, SLC5A2, SLC6A9, SLC9B1, SLIRP, SMARCD3, SMCR8, SNAPC3, SNN, SNRK, SNX17, SNX21, SNX22, SNX24, SNX32, SPAG17, SPAG8, SPATA21, SPATA2L, SPC24, SPCS1, SPMIP2, SPNS2, SPOUT1, SPRYD3, SPSB3, SPTAN1, SRA1, SRFBP1, SRP19, SRR, SRRD, SRRM2, SRRM5, SRSF9, ST3GAL6, ST8SIA1, STAB1, STAT6, STK16, STKLD1, STUB1, SULF2, SUPT20H, SUPT7L, SYN1, SYNC, SYVN1, SZT2, TAF10, TAF5, TAS1R3, TCHP, TCP1, TCP11L1, TESK2, TEX9, TFIP11, TGFB1, THAP3, THRA, TIAM2, TIMM22, TIMM8B, TKFC, TMEM120A, TMEM140, TMEM165, TMEM184A, TMEM223, TMEM243, TMEM25, TMEM266, TMEM269, TMEM53, TMEM79, TMEM97, TMOD1, TNFRSF10B, TOX4, TPI1, TRABD2A, TRAF3IP3, TRAPPC4, TREH, TRIM14, TRMT112, TRRAP, TSPAN16, TSPAN31, TTC19, TTI2, TTLL3, TTLL9, TUBB6, TUBGCP4, TUT4, TVP23A, TXNDC17, TXNL4A, TZMP1, UBE2A, UBXN11, UNKL, UQCC2, UQCC5, USHBP1, UTP23, VCF1, VEPH1, VRK2, WBP2NL, WDPCP, WDR38, WDR48, WDR55, WDR6, WDR83, WDR86, XRCC3, XRRA1, YARS2, YIPF2, YPEL1, ZACN, ZBTB25, ZDHHC12, ZNF276, ZNF385C, ZNF565, ZNF589, ZNF593OS, ZNF687, ZNF771, ZNFX1, ZNHIT3, ZRANB3

Column: KRNB_A_2294222_SM0802.xls-Supplementary_Table_5-Unnamed_16; KRNB_A_2294222_SM0791.xls-Supplementary_Table_5-Unnamed_16; KRNB_A_2294222_SM0796.xlsx-Supplementary_Table_5-Unnamed_16
Caption: Supplementary_Table_5.xls  Click here for additional data file
Genes (700): AAMDC, ABCB9, ABCC10, ABHD1, ABHD12, ABHD14B, ABHD8, ABI1, ABITRAM, ABRAXAS1, ACAT2, ACO2, ACOT13, ACRV1, ACSBG1, ACSM3, ACTMAP, ADCK5, ADCY3, AGBL5, AIFM2, AKTIP, AMN, AMZ1, ANKAR, ANKRD37, ANKUB1, AP1G2, AP2A1, AP4M1, ARFRP1, ARG2, ARHGEF40, ARL10, ARMC7, ARMH4, ASB14, ASB6, ASPHD1, ASTE1, ASTN2, ATP1B1, ATP2A1, ATP6V1C2, ATP6V1D, ATXN2, AUNIP, AZI2, B3GALT4, B3GAT2, B3GNT9, BACE1, BAG2, BAIAP3, BAZ2A, BBIP1, BBOF1, BBS2, BCCIP, BICDL2, BIN3, BLTP3A, BMERB1, BRD3OS, BRD7, BRF1, BRICD5, BUD31, C11orf16, C11orf65, C12orf76, C15orf40, C19orf44, C1orf105, C1orf56, C22orf15, C2orf69, C3orf49, C6orf120, C6orf136, CABP7, CAND2, CAPN12, CARD8, CARM1, CARMIL2, CATSPERH, CBARP, CBL, CBR4, CC2D1B, CCAR2, CCDC107, CCDC175, CCDC73, CCDC78, CCNA2, CCNE2, CCNH, CCNK, CCPG1, CCT6B, CD37, CDC14B, CDC20B, CDC23, CDC26, CDC42SE1, CDH23, CDHR2, CDK4, CEBPZ, CEBPZOS, CENATAC, CENPO, CENPP, CENPT, CEP290, CEP295, CERT1, CFAP73, CFAP92, CHAF1A, CHRNE, CIDEB, CIITA, CIMIP2A, CINP, CISD3, CLBA1, CLCN2, CLDN7, CLK3, CLTA, CLVS1, CMTM7, CNGB3, CNIH2, CNNM2, CNOT3, CNP, CNTD1, COA1, COCH, COG1, COG5, COG8, COL9A3, COPB2, COPG2, COX11, CP, CPM, CPSF1, CPSF4L, CPT2, CRBN, CREB3, CRLF1, CRYBG1, CRYBG3, CSDC2, CSTPP1, CTBP2, CTR9, CTSA, CTU2, CUTA, CUTC, CXCL16, CXCR5, CYB5D2, CYFIP1, CYSTM1, CZIB, DALRD3, DAZAP2, DCBLD1, DCLRE1C, DCTN2, DDHD2, DDIT3, DDTL, DDX17, DEGS2, DEPDC4, DERL3, DGAT1, DHFR2, DHPS, DHX16, DHX32, DHX8, DIPK1A, DLEC1, DMTF1, DNAH11, DNALI1, DNASE1, DND1, DNM2, DOC2A, DOK4, DONSON, DPCD, DRC2, DRC9, DSE, DUS2, DYNLT4, E2F5, EFCAB10, EFEMP2, EFHC1, EIF2AK1, EIF3J, EIF4A2, ELF2, EMC9, EME2, EMG1, EML5, ENDOG, ENOSF1, ENTPD5, EPHA1, ERAP1, ERCC1, ERN2, ESCO2, ESRP2, ESRRA, ETFDH, ETFRF1, EXOC3, EXOSC8, EXOSC9, FAAP20, FAM149B1, FAM177A1, FAM228B, FANCD2OS, FANCI, FANCL, FAR2, FARP1, FBXL2, FBXO11, FERMT3, FEZ2, FGF14, FICD, FKBP15, FKRP, FLII, FLVCR2, FOXK2, FOXP3, FZR1, GADD45GIP1, GALK1, GAREM1, GATC, GCC1, GCNT3, GCNT7, GGCX, GLB1L, GLIPR1, GLRX2, GLT8D1, GMPPB, GNG13, GNGT1, GNL3, GNPDA2, GORASP1, GPATCH11, GPHA2, GPR37L1, GPR62, GPR75-ASB3, GPS2, GRIN3B, GRIP2, GTF3A, GTPBP8, HAGHL, HAS3, HCRTR1, HEATR4, HEXB, HEXD, HNRNPU, HOOK2, HPCA, HSPD1, HYLS1, IAH1, IFNGR2, IFT140, IGFBP7, IL18BP, ILF2, ILK, IMMP1L, INKA2, INTS11, INTS12, INTS8, IRAK1BP1, ISYNA1, ITFG2, ITGAE, ITGB1BP1, ITPKC, JMJD8, KANSL1L, KCNC1, KCP, KCTD13, KCTD2, KDELR3, KHNYN, KIF20A, KIF24, KIF2A, KIF7, KLC1, KMO, KRI1, KRR1, KRT86, LAMA5, LCORL, LCTL, LENG1, LENG9, LGALS8, LHFPL5, LIG3, LIPA, LLGL1, LNX1, LONP2, LOXL3, LRRC41, LRRC46, LRRC59, LRRC7, LSMEM2, LTO1, MAK16, MALSU1, MAP3K12, MARK4, MATCAP1, MCF2L2, MCM9, MEA1, MEST, METTL21A, METTL5, MFAP4, MIEN1, MIF4GD, MKRN2, MLX, MMACHC, MMEL1, MMP24, MMRN2, MNMIP1, MPDU1, MPG, MRAP, MRNIP, MRPL47, MRPL49, MRPS7, MT-ND5, MT-ND6, MTREX, MTRR, MXD3, MYH11, MYH7B, MYO1H, NAALADL1, NAB2, NDEL1, NDUFA3, NDUFAF7, NEIL1, NEMF, NIT1, NKAPD1, NKX6-2, NME7, NOL7, NPC1, NPRL3, NR1I3, NR2C2AP, NRDE2, NT5DC4, NUDT17, NUDT6, NUP88, OGG1, ORMDL2, OSBPL9, OTUB1, OTUD4, OVOL2, OXNAD1, P2RY11, P4HA2, P4HA3, PABPC1L, PARP10, PC, PCCB, PCNX4, PCP2, PCSK7, PDAP1, PDCD4, PDXDC1, PDZD7, PFDN6, PGCKA1, PHAF1, PHC1, PHF10, PHKG1, PHOX2A, PHYKPL, PIEZO1, PIGF, PIGL, PIH1D2, PIK3CD, PIN4, PIP4P1, PKIG, PKMYT1, PKN3, PLCG1, PLIN4, PLLP, PLP2, PLPP1, PLTP, PLXNA3, PMCH, PMEL, PMFBP1, PMM2, PMPCB, PNKD, PNKP, POLG, POLR1C, POLR1G, POLR2B, POLR2J, POLR2L, POLR3H, POMT1, PP2D1, PPHLN1, PPOX, PPP2R5D, PPT1, PRG4, PRKG1, PRPF39, PRSS53, PSMC3IP, PTCD1, PTGDR2, PTRH2, PUS3, PUSL1, PWWP2A, PYGB, PYROXD1, QTGAL, RAD9A, RAF1, RALY, RAPH1, RASSF4, RAVER2, RBBP7, RBM15B, RBMS2, RDX, REC8, RELL2, RER1, REST, RFC4, RFC5, RFXANK, RHOBTB2, RHOBTB3, RIOX2, RMND5B, RNASEH2C, RNF111, RNF123, RNF39, RPAIN, RPL10, RPL23A, RPL27A, RPL28, RPL36, RPL36A-HNRNPH2, RSPH10B, RSPH10B2, RSPH9, RUFY2, RUVBL1, SAMD11, SAMD14, SARNP, SCYL3, SDCCAG8, SEC22C, SEC61A2, SERP1, SETD6, SETD9, SFI1, SFRP4, SH3D19, SH3GLB2, SHARPIN, SHBG, SHC4, SHMT1, SIRAL1, SKIC8, SLA2, SLC12A6, SLC15A3, SLC19A1, SLC25A12, SLC25A26, SLC25A35, SLC26A5, SLC29A4, SLC39A5, SLC3A1, SLC48A1, SLC52A2, SLC5A10, SLC5A2, SLC6A9, SLC7A6, SLC9B1, SLIRP, SMARCD3, SMCR8, SNAP47, SNAPC3, SNN, SNRK, SNRNP35, SNX17, SNX21, SNX22, SNX24, SNX32, SOD2, SPAG1, SPAG17, SPATA21, SPATA2L, SPC24, SPCS1, SPDYA, SPINT2, SPNS2, SPOUT1, SPSB3, SPTAN1, SRA1, SRP19, SRR, SRRD, SRRM2, SRRM5, SRSF9, ST3GAL6, ST8SIA1, STAB1, STAT6, STK16, STKLD1, STUB1, SULF2, SUPT20H, SUPT7L, SYN1, SYNC, SYVN1, SZT2, TAF10, TAF5, TAS1R3, TCP1, TCP11L1, TESK2, TEX9, TFIP11, TGFB1, THAP3, THRA, TIAM2, TIMM22, TIMM8B, TKFC, TMEM120A, TMEM140, TMEM165, TMEM184A, TMEM223, TMEM243, TMEM25, TMEM266, TMEM269, TMEM53, TMEM79, TMEM97, TMOD1, TNFRSF10B, TOM1L1, TOX4, TPI1, TRABD2A, TRAF3IP3, TRAPPC13, TRAPPC4, TREH, TRIM14, TRMT112, TRRAP, TSPAN16, TSPAN31, TSR2, TTC19, TTI2, TTLL3, TTLL9, TUBB6, TUBGCP4, TUT4, TVP23A, TXNDC17, TXNL4A, TZMP1, UBE2A, UBXN11, UNC45A, UNKL, UQCC2, UQCC5, USHBP1, UTP23, VCF1, VEPH1, VRK2, WBP2NL, WDPCP, WDR38, WDR48, WDR55, WDR6, WDR83, WDR86, XRCC3, XRRA1, YARS2, YIPF2, YPEL1, ZACN, ZBTB25, ZNF276, ZNF385C, ZNF565, ZNF589, ZNF687, ZNF771, ZNFX1, ZNHIT3, ZRANB3

Column: KRNB_A_2294222_SM0802.xls-Supplementary_Table_5-Unnamed_19; KRNB_A_2294222_SM0791.xls-Supplementary_Table_5-Unnamed_19; KRNB_A_2294222_SM0796.xlsx-Supplementary_Table_5-Unnamed_19
Caption: Supplementary_Table_5.xls  Click here for additional data file
Genes (697): AAMDC, ABCB9, ABCC10, ABHD1, ABHD12, ABHD14B, ABHD8, ABI1, ABITRAM, ABRAXAS1, ACAT2, ACO2, ACOT13, ACRV1, ACSBG1, ACSM3, ACTMAP, ADCK5, ADCY3, AGBL5, AIFM2, AKTIP, AMN, AMZ1, ANKAR, ANKRD37, ANKUB1, AP1G2, AP2A1, AP4M1, ARFRP1, ARG2, ARHGEF40, ARL10, ARMC7, ARMH4, ASB14, ASB6, ASPHD1, ASTE1, ASTN2, ATP1B1, ATP2A1, ATP6V1C2, ATP6V1D, ATXN2, AUNIP, AZI2, B3GALT4, B3GAT2, B3GNT9, BACE1, BAG2, BAIAP3, BAZ2A, BBIP1, BBOF1, BBS2, BCCIP, BICDL2, BIN3, BLTP3A, BMERB1, BRD3OS, BRD7, BRF1, BRICD5, BUD31, C11orf16, C11orf65, C12orf76, C15orf40, C19orf44, C1orf105, C1orf56, C22orf15, C2orf69, C3orf49, C6orf120, C6orf136, CABP7, CAND2, CAPN12, CARD8, CARM1, CARMIL2, CATSPERH, CBARP, CBL, CBR4, CC2D1B, CCAR2, CCDC107, CCDC175, CCDC73, CCDC78, CCNA2, CCNE2, CCNH, CCNK, CCPG1, CCT6B, CD37, CDC14B, CDC20B, CDC23, CDC26, CDC42SE1, CDH23, CDHR2, CDK4, CEBPZ, CEBPZOS, CENATAC, CENPO, CENPP, CENPT, CEP290, CEP295, CERT1, CFAP73, CFAP92, CHAF1A, CHRNE, CIDEB, CIITA, CIMIP2A, CINP, CISD3, CLBA1, CLCN2, CLDN7, CLK3, CLTA, CLVS1, CMTM7, CNGB3, CNIH2, CNNM2, CNOT3, CNP, CNTD1, COA1, COCH, COG1, COG5, COG8, COL9A3, COPB2, COPG2, COX11, CP, CPM, CPSF1, CPSF4L, CPT2, CRBN, CREB3, CRLF1, CRYBG1, CRYBG3, CSDC2, CSTPP1, CTBP2, CTR9, CTSA, CTU2, CUTA, CUTC, CXCL16, CXCR5, CYB5D2, CYFIP1, CYSTM1, CZIB, DALRD3, DAZAP2, DCBLD1, DCLRE1C, DCTN2, DDHD2, DDIT3, DDTL, DDX17, DEGS2, DEPDC4, DERL3, DGAT1, DHFR2, DHPS, DHX16, DHX32, DHX8, DIPK1A, DLEC1, DMTF1, DNAH11, DNALI1, DNASE1, DND1, DNM2, DOC2A, DOK4, DONSON, DPCD, DRC2, DRC9, DSE, DUS2, DYNLT4, E2F5, EFCAB10, EFEMP2, EFHC1, EIF2AK1, EIF3J, EIF4A2, ELF2, EMC9, EME2, EML5, ENDOG, ENOSF1, ENTPD5, EPHA1, ERAP1, ERCC1, ERN2, ESCO2, ESRP2, ESRRA, ETFDH, ETFRF1, EXOC3, EXOSC8, EXOSC9, FAAP20, FAM149B1, FAM177A1, FAM228B, FANCD2OS, FANCI, FANCL, FAR2, FARP1, FBXL2, FBXO11, FERMT3, FEZ2, FGF14, FICD, FKBP15, FKRP, FLII, FLVCR2, FOXK2, FOXP3, FZR1, GADD45GIP1, GALK1, GAREM1, GATC, GCC1, GCNT3, GCNT7, GGCX, GLB1L, GLIPR1, GLRX2, GLT8D1, GMPPB, GNG13, GNGT1, GNL3, GNPDA2, GORASP1, GPATCH11, GPHA2, GPR37L1, GPR62, GPS2, GRIN3B, GRIP2, GTF3A, GTPBP8, HAGHL, HAS3, HCRTR1, HEATR4, HEXB, HEXD, HNRNPU, HOOK2, HPCA, HSPD1, HYLS1, IAH1, IFNGR2, IFT140, IGFBP7, IL18BP, ILF2, ILK, IMMP1L, INKA2, INTS11, INTS12, INTS8, IRAK1BP1, ISYNA1, ITFG2, ITGAE, ITGB1BP1, ITPKC, JMJD8, KANSL1L, KCNC1, KCP, KCTD13, KCTD2, KDELR3, KHNYN, KIF20A, KIF24, KIF2A, KIF7, KLC1, KMO, KRI1, KRR1, KRT86, LAMA5, LCORL, LCTL, LENG1, LENG9, LGALS8, LHFPL5, LIG3, LIPA, LLGL1, LNX1, LOC107986837, LONP2, LOXL3, LRRC41, LRRC46, LRRC59, LRRC7, LSMEM2, LTO1, MAK16, MALSU1, MAP3K12, MARK4, MATCAP1, MCF2L2, MCM9, MEA1, MEST, METTL21A, METTL5, MFAP4, MIEN1, MIF4GD, MKRN2, MLX, MMACHC, MMEL1, MMP24, MMRN2, MNMIP1, MPDU1, MPG, MRAP, MRNIP, MRPL47, MRPL49, MRPS7, MTREX, MTRR, MXD3, MYH11, MYH7B, MYO1H, NAALADL1, NAB2, NDEL1, NDUFA3, NDUFAF7, NEIL1, NEMF, NIT1, NKAPD1, NKX6-2, NME7, NOL7, NPC1, NPRL3, NR1I3, NR2C2AP, NRDE2, NT5DC4, NUDT17, NUDT6, NUP88, OGG1, ORMDL2, OSBPL9, OTUB1, OTUD4, OVOL2, OXNAD1, P2RY11, P4HA2, P4HA3, PABPC1L, PARP10, PC, PCCB, PCNX4, PCP2, PCSK7, PDAP1, PDCD4, PDXDC1, PDZD7, PFDN6, PGCKA1, PHAF1, PHC1, PHF10, PHKG1, PHOX2A, PHYKPL, PIEZO1, PIGF, PIGL, PIH1D2, PIK3CD, PIN4, PIP4P1, PKIG, PKMYT1, PKN3, PLCG1, PLIN4, PLLP, PLP2, PLPP1, PLTP, PLXNA3, PMCH, PMEL, PMFBP1, PMM2, PMPCB, PNKD, PNKP, POLG, POLR1C, POLR1G, POLR2B, POLR2J, POLR2L, POLR3H, POMT1, PP2D1, PPHLN1, PPOX, PPP2R5D, PPT1, PRG4, PRKG1, PRPF39, PRSS53, PSMC3IP, PTCD1, PTGDR2, PTRH2, PUS3, PUSL1, PWWP2A, PYGB, PYROXD1, QTGAL, RAD9A, RAF1, RALY, RAPH1, RASSF4, RAVER2, RBBP7, RBM15B, RBMS2, RDX, REC8, RELL2, RER1, REST, RFC4, RFC5, RFXANK, RHOBTB2, RHOBTB3, RIOX2, RMND5B, RNASEH2C, RNF111, RNF123, RNF39, RPAIN, RPL10, RPL23A, RPL27A, RPL28, RPL36, RPL36A-HNRNPH2, RSPH10B, RSPH10B2, RSPH9, RUFY2, RUVBL1, SAMD11, SAMD14, SARNP, SCYL3, SDCCAG8, SEC22C, SEC61A2, SERP1, SETD6, SETD9, SFI1, SFRP4, SH3D19, SH3GLB2, SHARPIN, SHBG, SHC4, SHMT1, SIRAL1, SKIC8, SLA2, SLC12A6, SLC15A3, SLC19A1, SLC25A12, SLC25A26, SLC25A35, SLC26A5, SLC29A4, SLC39A5, SLC3A1, SLC48A1, SLC52A2, SLC5A10, SLC5A2, SLC6A9, SLC7A6, SLC9B1, SLIRP, SMARCD3, SMCR8, SNAP47, SNAPC3, SNN, SNRK, SNRNP35, SNX17, SNX21, SNX22, SNX24, SNX32, SPAG1, SPAG17, SPATA21, SPATA2L, SPC24, SPCS1, SPDYA, SPINT2, SPNS2, SPOUT1, SPSB3, SPTAN1, SRA1, SRP19, SRR, SRRD, SRRM2, SRRM5, SRSF9, ST3GAL6, ST8SIA1, STAB1, STAT6, STK16, STKLD1, STUB1, SULF2, SUPT20H, SUPT7L, SYN1, SYNC, SYVN1, SZT2, TAF10, TAF5, TAS1R3, TCP1, TCP11L1, TESK2, TEX9, TFIP11, TGFB1, THAP3, THRA, TIAM2, TIMM22, TIMM8B, TKFC, TMEM120A, TMEM140, TMEM165, TMEM184A, TMEM223, TMEM243, TMEM25, TMEM266, TMEM269, TMEM53, TMEM79, TMEM97, TMOD1, TNFRSF10B, TOM1L1, TOX4, TPI1, TRABD2A, TRAF3IP3, TRAPPC13, TRAPPC4, TREH, TRIM14, TRMT112, TRRAP, TSPAN16, TSPAN31, TSR2, TTC19, TTI2, TTLL3, TTLL9, TUBB6, TUBGCP4, TUT4, TVP23A, TXNDC17, TXNL4A, TZMP1, UBE2A, UBXN11, UNC45A, UNKL, UQCC2, UQCC5, USHBP1, UTP23, VCF1, VEPH1, VRK2, WBP2NL, WDPCP, WDR38, WDR48, WDR55, WDR6, WDR83, WDR86, XRCC3, XRRA1, YARS2, YIPF2, YPEL1, ZACN, ZBTB25, ZNF276, ZNF385C, ZNF565, ZNF589, ZNF593OS, ZNF687, ZNF771, ZNFX1, ZNHIT3, ZRANB3
